Source: Rummagene, which extracts columns of genes from supplementary tables. Genes are given as human symbols even where the study used another organism, and not in the table's order.

Genes (7): TLR10, TLR3, TLR4, TLR5, TLR7, TLR8, TLR9
Column: cells-14-01902.nxml-Table_1-TLR

Paper: PMC12691159
